Paper: PMC5071646
Gene lists read by software from the paper's tables and supplementary files (Rummagene). Names were converted to human gene symbols, whatever the organism studied; row order is not kept.

Column: ncomms13150-s2.xlsx-Table_S1-Supplementary_Data_1_Host_factors_identified_from_RNAi_screening
Caption: Supplementary Data 1Host factors identified from RNAi screening
Genes (722): ABCB6, ABL1, ABL2, ACER2, ACIN1, ACP4, ACRV1, ACSF3, ACTR8, ACTRT2, ADAP1, ADGRL2, AFF4, AFM, AFP, AGRN, AGTPBP1, AK9, AKAP14, AKT2, ALG3, ALKAL2, ALKBH7, ALOX15, ALX3, AMN1, ANKRD24, ANKRD28, ANKRD34B, ANKRD54, ANKRD9, ANXA4, AOX1, AP2A1, AP3M2, APEX1, APPL2, ARCN1, ARFGEF1, ARHGAP1, ARHGAP33, ARL14, ARMH4, ARPC1B, ASL, ATF5, ATP8A1, ATPAF1, AURKA, AURKB, AWAT1, BAIAP2, BAIAP3, BBOX1, BDKRB2, BECN1, BEND4, BLOC1S1, BMP3, BORA, BTAF1, BTN1A1, BYSL, C11orf65, C11orf86, C1QA, C1orf210, C3, C6orf89, C9, C9orf85, CAAP1, CALN1, CAMSAP3, CARNMT1, CATSPER4, CATSPERG, CCDC12, CCDC142, CCDC190, CCDC50, CCDC7, CCDC88A, CCL20, CCR4, CD151, CD1A, CD1D, CD209, CD27, CD300LB, CDA, CDC25C, CDC42SE2, CDH19, CDH20, CDK6, CELSR2, CENPL, CEP170, CFAP43, CFL2, CGB1, CHERP, CHRNB4, CHST5, CIMAP1A, CITED1, CIZ1, CLASP1, CLDN11, CLEC17A, CLRN1, CNOT3, CNPY1, CNTN2, COPA, COPB1, COPB2, COPZ1, COX7C, CPA2, CPSF1, CRB3, CRISPLD2, CSAD, CSF2RB, CSGALNACT1, CSTPP1, CTSZ, CTTNBP2, CWC27, CYFIP2, CYP2A13, CYP2D7, CYP2J2, CYP4A22, CYRIB, DAAM1, DAPL1, DBNL, DCHS2, DHFR2, DHX35, DIAPH1, DIMT1, DKC1, DKK2, DNAH6, DNAJC2, DNMBP, DNTT, DPP3, DSG1, DTNB, DTX1, DUX5, DXO, E2F1, EBI3, EBP, EDAR, EDARADD, EFHB, EFNB3, EHMT1, EIF1AX, EIF2S3, EIF3A, EIF3C, EIF3G, EIF3I, ELAVL1, ENOX2, EPHA6, EPRS1, EPS15L1, ERP44, ETS1, EWSR1, EXT2, EXTL2, FADS6, FAHD2A, FAM131B, FAM162A, FAM171A1, FAM174A, FAM174B, FAM234A, FAM47B, FAM78A, FANCM, FASTKD1, FBXO9, FBXW4, FCRL4, FCRL6, FGF8, FGFBP2, FGFR2, FHL3, FKBP3, FLAD1, FMO2, FNDC3B, FOXB1, FOXD1, FRMPD2, FUBP1, FUT5, GABRR3, GALNT11, GALT, GAS1, GAS2L2, GATAD1, GBF1, GBP4, GCOM1, GLOD4, GNAT2, GNGT1, GOLGA6A, GOLGA6B, GOT1L1, GPAT4, GPC3, GPKOW, GPR107, GPR161, GPR26, GPS2, GRHL3, GRIN2A, GRIN2B, GRK2, GSC2, GSTM1, GSTT1, GTF3C2, GTPBP1, H1-1, H2AC15, H2AC21, H2BC9, HACE1, HBB, HCAR3, HCFC1R1, HEG1, HES7, HHEX, HMGXB3, HMOX2, HMSD, HOXD11, HPCAL4, HPSE, HSD17B12, HSD17B6, HSFX1, HSPA12B, HSPB3, HYLS1, IFNA5, IFNGR2, IFRD2, IGFL3, IGHMBP2, IGSF3, IL17RB, IL36B, IL7, IMMP2L, IMPACT, IMPG1, INCA1, INTS3, INTS6, IQCF2, IRF6, ISM2, ITGA8, ITIH5, JADE3, JMJD4, KCNG2, KCNQ3, KCNV2, KDM3A, KEL, KIF22, KIFC2, KLF9, KLHL32, KLK13, KLKB1, KNOP1, KPNA7, KRABD2, KRT2, KRT85, KRTAP10-5, KRTAP19-1, KRTAP5-11, KRTAP5-2, KSR1, LAMTOR3, LARP1, LBX1, LCE3B, LCN10, LELP1, LGR4, LGTN, LIAS, LMO1, LRFN2, LRIT1, LRIT2, LRRC14, LRRC37A2, LRRC3B, LRRC59, LRRC66, LRTM1, LUC7L2, MACC1, MACROH2A1, MAGEA12, MAGEB5, MAN2B1, MAP2K3, MAP4K2, MARCHF9, MBNL2, MBOAT7, MCM4, MCM9, MCOLN3, MCTP1, MDGA2, MEAK7, MED8, MEF2B, MEGF6, MESD, METTL8, MFAP3L, MIGA1, MIMS2, MINK1, MIS12, MMADHC, MMD2, MOB1B, MOSPD1, MRPS16, MRPS27, MRS2, MSMB, MTFR1, MTMR14, MTUS2, MTX2, MVD, MYCBP, MYCL, MYH4, MYH7, MYO1G, MYO7B, NAPSA, NCMAP, NDC80, NDUFB8, NEDD9, NETO1, NGLY1, NICN1, NKX6-1, NOMO2, NOMO3, NOS3, NPAS1, NPC1L1, NPY1R, NRIP2, NRIP3, NSMCE1, NT5C, NTSR2, NUBP1, NUDCD1, NUFIP2, NWD1, NYAP1, NYX, OCEL1, ODAM, OMA1, OPRK1, OR2B6, OR2M2, OR2S2, OR4K1, OR4K14, OR51A4, OR5AK2, OR5J2, OR5K3, OR5W2, OR7D2, ORAI1, ORM2, OSBPL6, P2RY12, P2RY4, PAG1, PAH, PAK1, PARP15, PATE1, PBX3, PCDH10, PCDHAC1, PCDHB13, PCDHGA7, PDC, PDCD6IP, PDK3, PDXP, PEBP4, PES1, PGGT1B, PGRMC2, PGS1, PHACTR1, PHAX, PHF14, PI4KB, PIK3C3, PIK3CG, PKIA, PKIG, PKN3, PLAC8, PLB1, PLCG2, PLCH2, PLEKHA4, PLEKHH1, PLEKHM3, PMVK, POFUT4, POTEG, POU3F2, POU4F1, PPIAL4A, PPP1CC, PPP1R18, PPP1R1A, PPP1R37, PPP1R9A, PPP6R1, PPWD1, PRB3, PRIM2, PRKRA, PROCR, PRR7, PSG5, PSMC5, PSMD1, PSMD2, PTAFR, PTDSS1, PTK7, PTN, PTPRR, PTRHD1, PTS, PUS3, RAB11FIP5, RACK1, RAD17, RAD23B, RAD50, RAD51, RAET1E, RANBP9, RANGAP1, RAP1GDS1, RARRES2, RASSF4, RCSD1, RDX, REG1A, RGS16, RIBC1, RIGI, RIN3, RMDN1, RMI1, RNASE10, RNF141, RNF146, RNF213, RNF39, RNF44, RNMT, ROCK2, RORA, RPH3A, RPL10, RPL18, RPL18A, RPL3, RPL36, RPP30, RPS15, RPS15A, RPS16, RPS24, RPS27, RPS3, RPS5, RPS6, RPS6KA1, RPS6KB1, RPS6KL1, RPS9, RPSA, RREB1, RTL5, RUNDC1, RUNDC3B, RWDD3, RXRA, SALL4, SAP30, SASH1, SASS6, SCARB2, SCTR, SEPTIN3, SERPINA4, SERPINB11, SERPINB8, SERPINE1, SETD6, SF3B2, SGCD, SGK2, SHISA2, SHROOM2, SHROOM4, SIGLEC10, SKP1, SLC10A1, SLC10A7, SLC13A2, SLC22A24, SLC25A28, SLC25A45, SLC36A3, SLC6A7, SLC7A10, SMARCD2, SMG1, SNAP23, SNUPN, SP110, SPATA18, SPATA33, SPICE1, SPINK13, SPNS3, SPRR3, SRBD1, SRD5A2, SRPK3, SRRM1, SSH1, SSH3, ST8SIA3, STAP1, STAR, STIMATE, STK17B, STK3, STK38, STRN3, STUM, SUMF1, SUOX, SUPT6H, SUPV3L1, SWI5, SYNPO2, TAAR6, TAF12, TAF15, TAF2, TAF3, TAF6, TAF7L, TAPT1, TAS2R3, TAS2R39, TAS2R46, TBCD, TBK1, TBP, TBPL2, TCEA3, TCF20, TCHP, TCIRG1, TCOF1, TCP11L1, TCTN3, TDP1, TDRD5, TDRP, TEX47, TFDP1, TGFB1I1, TGFB2, TGFBRAP1, TGM7, THNSL2, THOC1, THSD1, TIAM2, TIE1, TIGD3, TMEM71, TMEM94, TMPRSS11F, TMPRSS4, TMSB10, TMX4, TNFRSF10D, TNFRSF13B, TNFSF11, TNFSF8, TNK1, TNK2, TOP3A, TOR1AIP2, TP53TG3, TPCN1, TPM1, TRAIP, TRAT1, TRIM24, TRIM46, TRIM65, TRIM74, TRIO, TRMT2A, TRMT44, TRMT5, TRPM7, TSACC, TSHB, TSPO2, TSSK2, TSTD2, TTLL6, TTYH2, TUBG2, TXNDC5, U2SURP, UBE3A, UIMC1, USF2, USP36, VCP, VDR, VHL, VIP, VIT, VN1R4, VTA1, WDR24, WDR5, WDR54, WDR74, WDR90, WDR93, WFDC5, WIPI1, XPO6, XRCC1, XRCC2, YBX3, YIPF3, YKT6, ZBTB46, ZBTB5, ZFP57, ZGPAT, ZNF189, ZNF341, ZNF350, ZNF436, ZNF468, ZNF540, ZNF561, ZNF606, ZNF608, ZNF776, ZNF778, ZNF879, ZNF90, ZPBP, ZSCAN4, ZSWIM9, ZWILCH

Column: ncomms13150-s2.xlsx-Table_S1-Unnamed_6
Caption: Supplementary Data 1Host factors identified from RNAi screening
Genes (14): CDCA5, GZMM, MLIP, MT1X, ORMDL3, PRDM8, RPS20, TMEM121B, TMEM132B, TMEM273, TRIM32, UBB, WNT7B, YARS2
